Paper: PMC5420071
Source: Rummagene, which extracts columns of genes from supplementary tables. Genes are given as human symbols even where the study used another organism, and not in the table's order.

Column: mmc1.xlsx-Cardiomyopathy-TruSight_Cardiomyopathy_Target_Genes
Caption: Supplementary data
Genes (45): SGCD ANKRD1 TNNT2 VCL PKP2 ACTC1 DSP DTNA DSC2 LAMA4 NEXN LDB3 PRKAG2 TPM1 GLA JUP FHL2 MYH6 EMD MYOZ2 ABCC9 MYL2 ACTN2 CAV3 TTR RBM20 DES LMNA TMEM43 MYBPC3 LAMP2 MYL3 DSG2 MYLK2 CTF1 TNNI3 MYH7 TTN CRYAB TNNC1 CSRP3 PLN TCAP RYR2 CASQ2
